Source: Rummagene, which extracts columns of genes from supplementary tables. Genes are given as human symbols even where the study used another organism, and not in the table's order.

Genes (491): AARS1 ABTB1 ABTB2 ABTB3 ACSL5 ADCK1 ADIPOQ AGTR2 AHCY AKTIP ALB AMBRA1 ANKFY1 ANXA10 AOPEP APPBP2 ARID1A ARSD ASB1 ASB10 ASB11 ASB12 ASB13 ASB14 ASB15 ASB16 ASB17 ASB18 ASB2 ASB3 ASB4 ASB5 ASB6 ASB7 ASB8 ASB9 ATG16L1 ATP6V0C ATXN3 BACH1 BACH2 BCL6 BCL6B BIRC6 BRWD1 BTBD1 BTBD10 BTBD16 BTBD17 BTBD18 BTBD19 BTBD2 BTBD3 BTBD6 BTBD7 BTBD8 BTBD9 BTRC CAND1 CAND2 CAPZA3 CBL CCIN CCL11 CCNF CCT3 CDC34 CDCA8 CDO1 CHEK1 CHI3L1 CIAO1 CISH CLP1 COP1 COPS2 COPS3 COPS4 COPS5 COPS6 COPS7A COPS7B COPS8 COPS9 CRBN CROT CTNS CUL1 CUL2 CUL3 CUL4A CUL4B CUL5 CUL7 CUL9 DCAF1 DCAF10 DCAF11 DCAF12 DCAF13 DCAF15 DCAF16 DCAF17 DCAF4 DCAF5 DCAF6 DCAF7 DCAF8 DCUN1D1 DCUN1D2 DCUN1D3 DCUN1D4 DCUN1D5 DDA1 DDB1 DDB2 DET1 DHX15 DTL ECT2L EED EIF4A1 EIF4A3 ELOA ELOA2 ELOB ELOC ENC1 EPHA4 ERCC8 ESCO1 FAM9A FBH1 FBXL12 FBXL13 FBXL14 FBXL15 FBXL16 FBXL17 FBXL18 FBXL19 FBXL2 FBXL20 FBXL22 FBXL3 FBXL4 FBXL5 FBXL6 FBXL7 FBXL8 FBXO10 FBXO11 FBXO15 FBXO16 FBXO17 FBXO2 FBXO21 FBXO22 FBXO24 FBXO25 FBXO27 FBXO28 FBXO3 FBXO30 FBXO31 FBXO32 FBXO33 FBXO34 FBXO36 FBXO38 FBXO39 FBXO4 FBXO40 FBXO41 FBXO42 FBXO43 FBXO44 FBXO45 FBXO46 FBXO47 FBXO48 FBXO5 FBXO6 FBXO7 FBXO8 FBXO9 FBXW10 FBXW10B FBXW11 FBXW12 FBXW2 FBXW4 FBXW5 FBXW7 FBXW8 FBXW9 FEM1A FEM1B FEM1C GABRA4 GABRE GAN GAPDH GCSAM GGPS1 GINS2 GLP1R GMCL1 GNB2 GPRASP1 GPS1 GRWD1 GSTCD GSTZ1 GZF1 HIC1 HIC2 HNRNPK HNRNPL HTR1D IBTK IVNS1ABP KARS1 KATNB1 KBTBD11 KBTBD12 KBTBD13 KBTBD2 KBTBD3 KBTBD4 KBTBD6 KBTBD7 KBTBD8 KCTD10 KCTD9 KDM2A KDM2B KEAP1 KIF11 KLHDC2 KLHDC3 KLHL1 KLHL10 KLHL11 KLHL12 KLHL13 KLHL14 KLHL15 KLHL17 KLHL18 KLHL2 KLHL20 KLHL21 KLHL22 KLHL23 KLHL24 KLHL25 KLHL26 KLHL27 KLHL28 KLHL29 KLHL3 KLHL30 KLHL31 KLHL32 KLHL34 KLHL35 KLHL36 KLHL38 KLHL4 KLHL40 KLHL41 KLHL5 KLHL6 KLHL7 KLHL8 KLHL9 LGALS3BP LIN7A LRR1 LRRC14 LRRC28 LRRC58 LZTR1 MAT2A MNAT1 MTMR1 MTMR8 MYNN NACC1 NACC2 NAE1 NAPB NELL1 NLE1 NUP43 OLIG2 OSGEP PAFAH1B1 PATZ1 PCNA PELI2 PHB2 PHEX PHF5A PHIP POC1B POSTN PPP3CA PPP4C PRAME PSMA2 PSMB3 PTPRJ PUF60 PWP1 RACK1 RAD51 RBBP4 RBBP5 RBBP7 RBFOX1 RBX1 RCBTB1 RCBTB2 RCC1 RFC2 RHOBTB1 RHOBTB2 RHOBTB3 RNF111 RNF7 RPL18 RPL23 RPL3 RPL34 RPL5 RPL7 RPL9 RPLP0 RPS12 RPS14 RPS18 RPS19 RPS6 RPS9 RRM1 SCUBE2 SENP8 SHISA9 SKIC8 SKP1 SKP2 SLX4 SMC2 SMU1 SNRNP40 SNU13 SOCS1 SOCS2 SOCS3 SOCS4 SOCS5 SOCS6 SOCS7 SPC24 SPOP SPOPL SRSF2 SRSF3 SWAP70 SYCE1 TDRD7 TEX30 TLE1 TLE2 TLE3 TMEM33 TMEM39A TMX3 TNFAIP1 TOR1AIP2 TRIM40 TRIML2 TRMT112 TRPC4AP TSG101 TSPAN5 TTC17 TTC23 UBA1 UBA3 UBA6 UBE2A UBE2B UBE2C UBE2D1 UBE2D2 UBE2D3 UBE2D4 UBE2E1 UBE2E2 UBE2E3 UBE2F UBE2G1 UBE2G2 UBE2H UBE2I UBE2J1 UBE2J2 UBE2K UBE2L3 UBE2L6 UBE2M UBE2N UBE2NL UBE2O UBE2Q1 UBE2Q2 UBE2QL1 UBE2R2 UBE2S UBE2T UBE2U UBE2V1 UBE2V2 UBE2W UBE2Z UCHL1 UCHL3 UEVLD USP21 VHL WDR12 WDR26 WDR5 WDR53 WDR59 WDR5B WDR76 WDR82 WDTC1 WSB1 WSB2 ZBTB1 ZBTB10 ZBTB11 ZBTB12 ZBTB14 ZBTB16 ZBTB17 ZBTB18 ZBTB2 ZBTB20 ZBTB21 ZBTB22 ZBTB24 ZBTB25 ZBTB26 ZBTB3 ZBTB32 ZBTB33 ZBTB34 ZBTB35 ZBTB37 ZBTB38 ZBTB39 ZBTB4 ZBTB40 ZBTB41 ZBTB42 ZBTB43 ZBTB44 ZBTB45 ZBTB46 ZBTB47 ZBTB48 ZBTB49 ZBTB5 ZBTB6 ZBTB7A ZBTB7B ZBTB7C ZBTB8A ZBTB8B ZBTB9 ZSWIM2 ZSWIM5 ZSWIM6 ZSWIM8 ZYG11B
Column: 41467_2023_43657_MOESM4_ESM.xlsx-Mageck_Gene_level-Gene; 41467_2023_43657_MOESM3_ESM.xlsx-sgRNA_counts-Gene
Caption: a fluorescent BRD4 protein stability reporter by fusing BRD4S to TagBFP, followed by a P**2**  Supplementary Data 2

Paper: PMC10689823
